Paper: PMC8207654
Gene lists read by software from the paper's tables and supplementary files (Rummagene). Names were converted to human gene symbols, whatever the organism studied; row order is not kept.

Column: 12863_2021_977_MOESM3_ESM.xlsx-Sheet1-Unnamed_3
Caption: exhibited higher levels of DNA methylation in CHP than in YP (Table S2), while **3**  Additional file 3: Table S3. Summary of hypermethylation genes in CHP vs. YP
Genes (118): ACAD9, ADAM17, ADCY1, ADCY5, AEN, AGAP1, AGBL4, AK8, ALDH4A1, ANO1, ARMC9, CCDC3, CCND3, CD58, CDCP2, CDK5RAP2, CENPN, CFAP46, CLDN10, COL18A1, COLQ, CRAMP1, CREM, DCTN4, DNAAF4, DNAJB6, DNM1, DPP6, DRC11L, ELK3, EXOC2, EXOC4, FBXO30, FSTL4, G3BP1, GALNS, GALNT17, GBX1, GFRA1, GLI2, GOLM1, GPATCH2, GPR107, GTF2E2, GTF2IRD1, HAAO, ING5, IPO11, IRF8, ITPK1, KSR1, LMO7, LPIN1, LTF, MAD1L1, MIDEAS, MINPP1, MRC1, MTMR12, MYO19, NAA35, NFATC2, NOD2, NOL4L, NOTCH2, NRG1, OLFM1, OSBPL1A, OSBPL5, OSR1, PAPLN, PDE10A, PDE9A, PHACTR1, PIK3R1, PLPP4, PNPLA3, PRDM11, PSD3, PTPN5, PTPRN2, RAD54L, RBFOX3, REELD1, SERPINA6, SETDB2, SHANK2, SLC13A2, SLC18A1, SLC23A2, SLC39A11, SLC47A1, SLIT3, SNX29, SNX30, SORCS2, STAM, SYSRN, TAFA5, TBC1D22A, TENT4A, TEX14, TMTC3, TRAM2, TTLL5, TTYH2, UBE3C, URB1, VAC14, VWF, WDR90, WFS1, WWC1, WWC2, WWOX, ZNF384, ZNF536, ZNHIT3

Column: 12863_2021_Article_977.nxml--DMGs
Caption: RNA polymerase I promoter (P = 9.94e-3), DNA-directed RNA polymerase I complex (P = 1.1**5**)  The summary of 8 key DMGs identified by the pairwise comparisonADCY1AGBL4EXOC2FUBP3PAPPA2PIK3R1MGMTMYH8
Genes (8): ADCY1, AGBL4, EXOC2, FUBP3, MGMT, MYH8, PAPPA2, PIK3R1

Column: 12863_2021_977_MOESM4_ESM.xlsx-Sheet1-Unnamed_3
Caption: The main GO terms enriched in **4**  Additional file 4: Table S4. Summary of hypomethylation genes in CHP vs. YP
Genes (259): AACS, ABHD2, ABL1, ABR, ACOX3, ADAM12, ADAMTS14, ADCK1, ADCY8, ADD2, ADGRD2, AGAP1, AKNA, ALG14, ALG5, ALOX15, ANKDD1A, ANKS6, ANTXR1, ARAP3, ARFGEF2, ARHGAP23, ARHGAP35, ARL11, ARMC8, ART1, ASAP1, ASIC4, ATXN10, BABAM2, BUB3, C2orf80, C6orf132, CAB39L, CAMK2B, CAPN11, CAPN8, CARS2, CCDC69, CCDC93, CCNF, CD81, CDC42SE2, CDH4, CDYL, CENPC, CHST11, CLDN10, CLDN7, CLEC16A, COG7, COL4A2, COL9A3, COLEC12, CROCC, CSDC2, CYTH3, DAB1, DCUN1D4, DDX20, DELE1, DHX32, DLGAP2, DNAJA3, DNAJC7, DPP6, DRC1, DSCAM, EBPL, EEIG1, EEPD1, ELOVL6, ENPEP, EREG, ERG, ERI3, ESYT2, EXOG, FAM110B, FAM124A, FAM163B, FANCA, FANCI, FGF14, FHL2, FHOD3, FNDC1, FRAS1, FRRS1, FUBP3, GABRR2, GCK, GFRA1, GID8, GINS4, GLG1, GMDS, GPR68, GPRC5C, GRIN2B, GSE1, GTF3C1, GTPBP1, HABP2, HAPLN4, HEATR3, HHLA1, HMCN2, HNF1B, HPCAL1, HSDL1, HUNK, ITM2C, ITSN1, KAZN, KCND3, KCP, KDM7A, KHDRBS3, KIF15, KLHDC4, KLHL8, LAPTM4B, LARS2, LGALS13, LPIN1, LTBP1, LYRM7, MAPK10, MB21D2, MCCC2, MED27, MGMT, MTOR, MYH8, NAT10, NAV1, NCALD, NEDD4L, NFIA, NLRP3, NMI, NPC1L1, NR5A2, NRAP, NRG2, NUP153, NUP214, NXN, OLFM1, OTOS, PADI2, PALD1, PAPPA2, PARP4, PARVB, PDE6A, PHACTR1, PIEZO1, PIP4K2A, PKNOX1, PLB1, PLPP4, PMS1, POLR1A, POLR1D, POLR2E, PRDX1, PREX1, PRKCE, PRP4K, PRR5, PSD2, PSD3, PSMG4, PTPRE, PTPRN2, RAB17, RABEPK, RAI1, RASGEF1B, RBFOX1, RCAN1, RCBTB1, RFC3, RGS3, RIN2, RIN3, RNF14, ROR1, SACK1D, SACS, SCAF8, SCAPER, SCN2A, SEMA4D, SENP5, SEPTIN11, SERPINB6, SETDB2, SFXN5, SH3TC1, SLC13A3, SLC24A3, SLC24A4, SLC39A11, SLIT3, SMAD1, SMAD5, SMOC2, SMPD3, SND1, SNX29, ST18, SYNJ2, SYT9, TAFA5, TBC1D8, TCERG1L, TCF20, TCFL5, TGFA, TMA16, TMEM255B, TMEM266, TMEM63B, TMTC3, TNFRSF19, TNS3, TOX3, TP53RK, TRAF5, TRIM13, TRPC7, TSLIG2, TTC7A, TTLL8, UBXN2A, UTP6, UTRN, VAT1L, VAV2, VIPR2, VWF, WFS1, WSCD1, WWC1, YRDC, ZBTB16, ZBTB8A, ZDHHC14, ZDHHC20, ZFAT, ZFP1, ZFYVE1, ZMYND8, ZNF26, ZNF512B, ZNF644
